Source: Rummagene, which extracts columns of genes from supplementary tables. Genes are given as human symbols even where the study used another organism, and not in the table's order.

Genes (61): AFAP1L1 AIP ATP1B1 BDH2 BEX2 BROX BZW2 C11orf68 C12orf75 CDC42EP4 CDKN1C CLDN10 CRYBG1 CSRNP2 CXADR DELE1 EPB41L4B ERCC6L ERV3-1-ZNF117 FGGY FIGNL2 FTL FYB1 GAGE12J GJA5 HEXIM1 HSD3B1 IRF6 KAT14 KRT19 LPIN2 LRIG3 MBNL2 METTL22 MYD88 NABP1 NDN NET1 NR2F2 PAGE5 PGF PKP2 PLAU PLEKHA6 PLEKHF1 PSME2 RFC3 RRAD S100A11 SEC24D SENP7 SERPINB9 SETDB2-PHF11 SLC28A3 SMPD1 SNX21 STAU1 STK36 TINAGL1 TSPYL5 UCHL1
Column: pone.0278663.s004.xlsx-TPM-Table_S3_TPM_value_of_all_DEGs_in_TE
Caption: identified as the most reliable DEGs in the ICM and TE, respectively (S2 and **S3**)  List of DEGs in TE.(XLSX)  Click here for additional data file

Genes (48): ACTC1 ATP6V1F C5orf34 CHD9 CMTM7 CSTB CYP2S1 DCXR DYNLRB1 ERBB4 ERP44 ESAM F2RL1 GRHPR H4C6 HADH HINT1 ID1 KPNA6 LSM7 METTL13 MKI67 MTHFD1 MVP NEU3 NQO1 OAZ2 PAK1IP1 PCBP1 PRRC1 PRSS23 PSAP PSMB10 RBP1 REEP4 REEP5 RNASET2 RPL7 RPS4X SERPINF1 SKP2 SLC6A6 SPRY4 TEX2 TMEM14A UBL4A YWHAQ ZYG11A
Column: pone.0278663.s006.xlsx-ICM-geneID
Caption: 20 genes were down- and up-regulated in the poor group, respectively (Fig 4B and **S5 Table**)  List of DEGs according to the Gardner score.(XLSX)  Click here for additional data file

Genes (77): ACYP1 ALPG ALPP ANPEP APLP2 ARRDC3 ATP1A1 ATP1B1 ATRAID BCL2L2 BZW2 C11orf65 C13orf42 CCNI2 CD9 CEP83 CGN CXADR CYP2S1 DEGS1 DENND1C DNAJC15 DRAM2 ENOPH1 ENPEP ENPP4 ETV3 GNA12 GPCPD1 GRN HEXIM1 ITM2C KRABD2 LRIG3 MAPRE2 MESD MFN1 MMP24OS MYADM NABP1 NMU NUCB1 OAT OLFML1 ORMDL2 PHF20 PIK3C2A PLAAT3 PLEKHA6 PLIN2 PNPT1 PPM1B PSAP PYGB RBFOX2 RET SACS SIL1 SLC17A5 SLC25A29 SLC28A3 SLC2A1 SLC34A2 SLC44A2 SPTBN1 SPTLC2 ST6GALNAC1 SUSD2 SYNGR2 TMEM109 TMEM33 TNFRSF21 TSPAN14 UCHL1 UGCG UGDH WNT9A
Column: pone.0278663.s006.xlsx-TE-geneID
Caption: 20 genes were down- and up-regulated in the poor group, respectively (Fig 4B and **S5 Table**)  List of DEGs according to the Gardner score.(XLSX)  Click here for additional data file

Genes (22): ATP2B1 C1orf216 CLTRN DDX59 EMC3 FBXO22 FOSL1 FRRS1 ID1 KIF12 LITAF MYL4 NCBP2 NQO2 OSBPL8 QPCT REC8 SDC2 SLC1A5 SLC5A6 TMEM184C TSPYL6
Column: pone.0278663.s005.xlsx-ICM-geneID
Caption: 12 genes were down- and up-regulated in the elder group, respectively (Fig 4A and **S4 Table**)  List of DEGs according to the maternal age.(XLSX)  Click here for additional data file

Genes (14): BCL2L2 BTBD6 CSGALNACT1 GATA3 HDAC7 HENMT1 LGALS3 MSS51 RNF212 TLN1 TP53BP2 TRRAP UCHL1 VASN
Column: pone.0278663.s005.xlsx-TE-geneID
Caption: 12 genes were down- and up-regulated in the elder group, respectively (Fig 4A and **S4 Table**)  List of DEGs according to the maternal age.(XLSX)  Click here for additional data file

Genes (22): ACYP1 ATP5MF-PTCD1 CALM3 CFAP418 CIAO1 CKMT1A CMTM7 DYNLRB1 ERVFRD-1 FBXL5 GDAP1 GDPD2 GNL3 H2AC13 HRAS KLK13 MID1IP1 NAGA PIP5K1A S100A11 TMC7 UBL4A
Column: pone.0278663.s003.xlsx-TPM-Table_S2_TPM_value_of_all_DEGs_in_ICM
Caption: DEGs were identified as the most reliable DEGs in the ICM and TE, respectively (**S2**)  List of DEGs in ICM.(XLSX)  Click here for additional data file

Paper: PMC9715016
